Gene lists read by software from the paper's tables and supplementary files (Rummagene). Names were converted to human gene symbols, whatever the organism studied; row order is not kept.

Genes (8): MMP10, GDF15, MMP3, SERPINE1, MMP1, VEGFA, IL6, RPLP1
Column: ehpm-29-074-s001.docx-0-Gene

Paper: PMC11701098
